Paper: PMC6549134
Gene lists read by software from the paper's tables and supplementary files (Rummagene). Names were converted to human gene symbols, whatever the organism studied; row order is not kept.

Column: mmc5.xlsx-Regulatory_effects_network_Seps-Unnamed_4
Caption: was undertaken on differentially abundant proteins, contrasting either OA, OC or sepsis, versus healthy (**Supplementary File 5**)  Supplementary File 5 Pathway analysis results using IPA
Genes (17): C5, CSF3, FGF1, IL17RA, IL1B, IL1R1, IL6, IL6R, JUNB, LMNA, OSM, PPARA, SRA1, SRF, TGM2, TNFRSF1B, VIPAS39

Column: mmc5.xlsx-Usptream_regulators_Sepsis-Upstream_regulators_Sepsis_vs_norm
Caption: was undertaken on differentially abundant proteins, contrasting either OA, OC or sepsis, versus healthy (**Supplementary File 5**)  Supplementary File 5 Pathway analysis results using IPA
Genes (690): ABCA1, ABCB4, ABCB7, ABL2, ACKR3, ACO1, ACOX1, ACVR1, ADA, ADAMTS12, ADAMTS5, ADCYAP1, ADGRF5, ADORA2A, ADORA2B, AGER, AHR, AK1, AKT1, ALDH1A2, ALKBH5, ALPL, ALX1, APBA1, APBA2, APC, APOA1, APOB, APOE, APP, AR, ARF3, ARRB1, ARTN, ASGR1, ATAD3A, ATM, ATP5F1A, ATP7A, ATXN1, AXL, BACE2, BACH1, BAX, BCL2L1, BDNF, BID, BIN1, BIRC5, BMP1, BMP6, BMPR2, BMX, BRCA1, BRD2, BRD7, BSCL2, BSG, BTBD7, C3AR1, C5, C5AR1, CACNA1C, CALHM1, CARM1, CASP6, CAV1, CCKBR, CCL1, CCL18, CCL2, CCN2, CCN5, CCND1, CCR1, CCR2, CD177, CD209, CD33, CD36, CD38, CD44, CD82, CDC42BPB, CDH1, CDH13, CDH2, CDH4, CDK5R1, CDKN1A, CDKN2A, CDKN2C, CEBPA, CEBPB, CEBPD, CEBPE, CETP, CFH, CFTR, CGA, CHI3L1, CHUK, CIP2A, CLDN7, CLEC10A, CLEC11A, CLEC1B, CLU, CMTM8, COL18A1, COL4A3, COL6A1, COL9A1, COLQ, COMMD5, COMMD9, CPEB1, CPXM1, CRB2, CREB3, CREBBP, CRP, CRTAP, CSF2, CSF3, CSF3R, CST5, CTBP1, CTNNB1, CTSE, CUX1, CXCL12, CXCL8, DAB2IP, DDR1, DEF6, DES, DGCR8, DHCR24, DKK2, DNAJB6, DNASE2, DUSP1, DYSF, E2F3, E2F5, EBF2, ECE1, ECE2, ECM1, EEF1D, EFEMP2, EGF, EGFR, EGR1, EHD4, EHF, EIF3E, EIF4E, ELANE, ELF3, ENG, ENPP2, ENTPD2, ENTPD7, EOMES, EPAS1, EPN3, ERBB2, ESR1, ESR2, ETS2, EXOC8, EZH2, F11R, F2, FAM3B, FAS, FASN, FBLN2, FBLN5, FBN1, FBXL2, FBXL20, FBXW7, FDFT1, FGF1, FGF16, FGF2, FGF8, FH, FHL2, FKRP, FLNA, FMOD, FN1, FOLR1, FOS, FOSB, FOSL1, FOXA1, FOXA2, FOXC1, FOXC2, FOXD2, FOXH1, FOXO1, FOXO3, FOXO4, FST, FTH1, FTL, FUT8, FZD5, GAB2, GAPDH, GATA2, GATA4, GATA6, GBP1, GBP2, GGA1, GGA3, GHR, GIT1, GJA1, GLI1, GLI2, GLIS2, GLRX3, GPD1, GPER1, GPS2, GPX4, GRHL2, GRN, GSAP, GSK3B, GSTK1, GSTT1, H2AX, HAS2, HBP1, HDAC10, HDAC2, HDAC3, HDAC6, HFE, HGF, HIF1A, HM13, HMGN1, HMOX1, HNF1A, HNF1B, HNF4A, HNRNPA2B1, HOXA10, HOXA13, HOXA3, HOXC8, HPSE, HRG, HSF1, HSF2, HSPA5, HTATIP2, HTRA1, HTT, ICMT, ID1, IDE, IDH2, IFITM3, IFNAR1, IFNB1, IFNG, IFNGR1, IGF1, IGF1R, IGF2, IGF2BP1, IGFBP3, IKBKB, IKBKG, IL10RA, IL11, IL12A, IL13, IL15, IL17A, IL17C, IL17RA, IL18, IL1A, IL1B, IL1R1, IL1RN, IL2, IL22, IL3, IL4, IL5, IL6, IL6R, IL6ST, INHBA, INSR, IQSEC1, IRF1, IRS1, ITGA1, ITGAV, ITGB1, ITGB3, ITGB4, ITGB6, ITM2B, ITM2C, JAK1, JAK2, JUN, JUNB, JUND, KCNK9, KDM1A, KEAP1, KITLG, KLC1, KLF8, KLK5, KRAS, KRT1, KRT14, KRT17, L1CAM, LAMA1, LAMA2, LAMA3, LAMB2, LASP1, LCN2, LDLR, LEP, LEPR, LGALS1, LGALS3, LIF, LIMA1, LIPE, LMAN1, LMNA, LMNB1, LOXL2, LPL, LRP1, LRP6, LTB4R, LTB4R2, LTBR, MACROH2A1, MAP2K1, MAP3K1, MAP3K4, MAP3K7, MAP3K8, MAPK1, MAPKAPK2, MAPKAPK3, MAPT, MARK3, MAT1A, MCAM, MDC1, MDM2, MDM4, MECP2, MED13, MET, MGAT3, MGP, MIA, MIF, MIGA2, MKNK1, MLX, MME, MMP1, MMP12, MMP9, MPG, MPO, MRTFA, MRTFB, MSGN1, MTF1, MTHFR, MTOR, MUC1, MUC4, MYC, MYD88, MYO1C, MYOC, NAGLU, NAMPT, NAT8, NBEAL2, NCOR1, NCSTN, NEDD9, NEUROG1, NFATC4, NFE2L2, NFIX, NHERF1, NID1, NKX2-1, NKX3-1, NLRP10, NOS2, NOTCH1, NPAS2, NPC1, NPM1, NR1H4, NR1I2, NR3C1, NR5A2, NREP, NT5E, NUBP1, OCLN, OGA, OLR1, OPRM1, OR51E2, OSM, OSMR, OTX2, P2RY4, PAK6, PAX7, PBX1, PDCD4, PDE3B, PDGFB, PDLIM2, PEBP1, PECAM1, PFKFB3, PGR, PIAS3, PICALM, PIN1, PKD1, PKIA, PKM, PLA2G2E, PLA2R1, PLAT, PLAU, PLAUR, PLG, PLP1, PLSCR3, PML, PNN, PODXL, POLR3G, POU2F1, PPARA, PPARD, PPARG, PPARGC1A, PPP3CA, PPP3R1, PRDX3, PRKAA1, PRKAA2, PRKCA, PRKCD, PRKCE, PRKCZ, PRKD1, PRKG1, PRKRA, PRL, PRMT5, PROC, PROCR, PROM1, PRR13, PRSS2, PSEN1, PSEN2, PSMB2, PSMD4, PTAFR, PTEN, PTGER2, PTGER4, PTGES, PTGS1, PTGS2, PTH, PTK2, PTK2B, PTP4A3, PTPN11, PTPN9, PTPRA, PYCARD, QPCT, RAC1, RAC2, RACGAP1, RAF1, RASGRF1, RASSF1, RB1CC1, RBBP9, RCE1, RELA, RET, RETNLB, RGMB, RHO, RHOA, RHOJ, RICTOR, RLN2, RPS14, RRM2, RTN1, RTN2, RTN3, RTN4, RUNX1, RUNX2, RXRG, RYR3, S100A10, S100A14, S100A4, S100A8, S100A9, SAFB, SCARB1, SCGB1A1, SCUBE3, SCX, SEL1L, SEMA7A, SENP1, SERPINA12, SERPINA3, SERPINB3, SERPINF1, SFRP1, SFTPD, SH3KBP1, SHC1, SIM2, SIPA1, SIRT1, SKI, SKIL, SLC11A2, SLC13A1, SLC25A13, SLC2A1, SLC33A1, SLC39A6, SLC39A8, SLC9A6, SMAD2, SMAD3, SMAD4, SMARCA4, SMARCB1, SMURF2, SNAI1, SNCA, SNRNP70, SNRPA, SOD1, SORCS1, SORL1, SOX17, SP1, SP100, SPARC, SPDEF, SPP1, SPTLC2, SRA1, SREBF1, SRF, STAR, STAT1, STAT3, STAT5B, STK11, STK4, STK40, STMN2, SYNJ1, SYVN1, TAC4, TAF4, TAF4B, TAGLN, TARBP2, TCF4, TCF7L2, TCL1A, TCOF1, TET2, TFAP2A, TFCP2, TFEB, TFEC, TGFB1, TGFB1I1, TGFB2, TGFBR2, TGM2, THBS1, THRAP3, THRB, THSD4, THY1, TICAM2, TIMP1, TIMP4, TLR2, TLR9, TMBIM1, TMPO, TNC, TNF, TNFRSF12A, TNFRSF1A, TNFRSF1B, TNFSF11, TNFSF12, TNIP1, TP53, TP53INP1, TP63, TP73, TPM3, TRAF3IP2, TREM1, TRIM24, TRPC4AP, TSC2, TWIST1, TYROBP, USF1, USF2, UXT, VCAN, VDR, VGLL3, VHL, VIPAS39, VPS26B, VPS33B, WASF1, WASF3, WDR1, WNT1, WT1, WWOX, XDH, YY1, ZBTB7A, ZDHHC21, ZDHHC7, ZEB1, ZFP36, ZFYVE16, ZMIZ1, ZMYND10, ZNF106, ZNF350, ZNF410, ZNF433

Column: mmc5.xlsx-Regulatory_effects_network_OA-Unnamed_4
Caption: was undertaken on differentially abundant proteins, contrasting either OA, OC or sepsis, versus healthy (**Supplementary File 5**)  Supplementary File 5 Pathway analysis results using IPA
Genes (10): EGFR, HSP90B1, IL2, IL6R, LCN2, MYC, RELA, SYVN1, TNF, TWIST1

Column: mmc5.xlsx-Upstream_regulators_OA-Upstream_regulators_OA_vs_norm
Caption: was undertaken on differentially abundant proteins, contrasting either OA, OC or sepsis, versus healthy (**Supplementary File 5**)  Supplementary File 5 Pathway analysis results using IPA
Genes (485): ABCB4, ABL2, ACKR3, ACO1, ACOX1, ACVR1, ADAMTS12, ADAMTS5, ADORA2A, ADRB1, AHR, AK1, AKT1, AKT2, ALDH1A2, ALKBH5, ALPL, APBA1, APBA2, APOA1, APOE, APP, ARF3, ARFGEF2, ARFRP1, ARNT, ARTN, ASXL1, ATF3, ATF4, ATM, ATP5F1A, ATP6V1B1, ATP7B, BACE2, BAHD1, BIN1, BIRC5, BMP1, BMP2, BMP7, BMX, BNIP3L, BRCA1, BRD2, BRD7, BSCL2, BSG, BTBD7, C3AR1, C5AR1, CALHM1, CARM1, CASP8, CCKBR, CCL18, CCL5, CCN2, CCND1, CCR1, CCR2, CD33, CD38, CD44, CD82, CDC42BPB, CDC73, CDH1, CDH13, CDKN2A, CDKN2C, CEBPA, CEBPB, CEBPE, CGA, CHUK, CIP2A, CLEC11A, CLEC1B, CLU, CMKLR1, COL18A1, COL4A3, COL6A1, COL9A1, COLQ, COMMD1, COMMD5, COMMD9, CRB2, CREBBP, CST5, CTNNB1, CTR9, CTSE, CUX1, DAB2IP, DCAF1, DEF6, DES, DHCR24, DKK2, DNAJB6, DNASE2, DSP, DYSF, EBF1, ECE1, ECE2, ECM1, ECT2, EFEMP2, EGF, EGFR, EGR1, EIF2B2, EIF4E, EIF4G2, ELANE, ELAVL1, ENPP2, ENTPD7, EOMES, EPAS1, EPO, ESR1, ESR2, FAAH, FAM3B, FASN, FAT1, FBLN2, FBN1, FBXL2, FBXL20, FGF2, FGF8, FGFR1, FILIP1, FKRP, FLNA, FMR1, FN1, FOLR1, FOS, FOSL1, FOXA2, FOXC2, FOXD2, FOXH1, FTL, FXN, FZD5, FZD8, GAB2, GALNT1, GAPDH, GGA1, GGA3, GHR, GIT1, GJA1, GLIS2, GLRX3, GNA12, GPD1, GSAP, GSTK1, GTF2B, H2AX, HBP1, HDAC3, HFE, HIF1A, HM13, HNF1A, HNF4A, HNRNPA2B1, HNRNPU, HOXA10, HOXD10, HPSE, HRG, HSF1, HSF2, HSP90B1, HSPA5, HTATIP2, HTT, ICMT, IDE, IDH2, IFITM3, IFNB1, IFNG, IGF1, IGF1R, IGF2, IGF2BP1, IKBKB, IKBKG, IL10RA, IL11, IL12A, IL13, IL15, IL17A, IL1A, IL1B, IL2, IL32, IL4, IL5, IL6, IL6R, IL6ST, ING1, INSIG2, INSR, IPMK, IPO9, IRS1, ITGB1, ITGB6, ITM2B, ITM2C, JAG2, JUN, JUNB, KCNE3, KIT, KLC1, KRAS, KRT1, LAMA2, LAMB2, LARP1, LASP1, LCN2, LDLR, LEP, LEPR, LGALS3, LIF, LIMA1, LIPE, LMAN1, LMNA, LMNB1, LONP1, LRP1, LRP6, LSM10, MAP2K4, MAP3K8, MAPK1, MAPK9, MAPKAPK3, MAPT, MARK3, MCAM, MDC1, MDM4, MECP2, MET, MIGA2, MKNK1, MLX, MME, MMP12, MPG, MPO, MSTN, MTHFR, MTOR, MUC1, MYB, MYBL2, MYC, MYO1C, MYOC, NAT8, NCKAP1L, NEDD9, NEIL2, NEUROG1, NFATC4, NFE2L1, NFE2L2, NFYB, NHERF1, NID1, NKX2-1, NOS2, NPAS2, NPC2, NR1H4, NR3C1, NSD2, NUBP1, NUCLEOLIN, OCLN, OGA, OSM, OTX2, PAPPA, PDLIM7, PEBP1, PECAM1, PGK1, PIAS3, PICALM, PIK3CA, PIN1, PKD1, PKIA, PKM, PLAUR, PLG, PLP1, PLSCR3, PML, PODXL, POLG, POLR3G, POU2AF1, POU2F1, POU2F2, PPARA, PPARD, PPARG, PPP3CA, PRDX3, PRKAA1, PRKCD, PRL, PRNP, PROCR, PRSS2, PSEN1, PSEN2, PSMB2, PSMD4, PTBP1, PTEN, PTGER2, PTGER4, PTGES, PTGS1, PTH, PTP4A3, PTPN6, PTPN9, QPCT, RAC2, RACGAP1, RALBP1, RAMP3, RARA, RARB, RARRES2, RASSF1, RBM5, RCE1, RELA, RHO, RHOJ, RICTOR, RPA1, RPLP2, RRP1B, RTN1, RTN2, RTN3, RTN4, RUNX2, RYR3, S100A14, S100A4, S100A8, S100A9, SCGB1A1, SCUBE3, SEMA7A, SEPTIN5, SERPINA3, SERPINB3, SERPINF1, SETX, SFTPD, SIM2, SIRT1, SLC11A2, SLC13A1, SLC25A13, SLC33A1, SLC9A6, SMAD3, SMARCA4, SMARCB1, SNAI1, SNAI2, SNCA, SNRNP70, SNRPA, SNRPN, SOD1, SORCS1, SORL1, SOX17, SP1, SPDEF, SPI1, SREBF1, SREBF2, SRF, SSRP1, STAR, STAT1, STAT3, STK11, STK4, STMN2, SUCO, SULT1E1, SUPT16H, SUZ12, SYNJ1, SYVN1, TAC4, TAF4, TAF4B, TCL1A, TFAP2A, TFEB, TGFA, TGFB1, TGFB1I1, TGFB2, TGFBR1, TGFBR2, THRAP3, THRB, THY1, TIMP3, TIMP4, TMBIM1, TMPO, TNF, TOR1A, TP53, TP53INP1, TP63, TP73, TRPC4AP, TSC1, TSC2, TWIST1, TYROBP, UCP1, UCP2, ULK4, USP8, VCAN, VDR, VGLL3, VHL, VIPAS39, VPS26B, VPS33B, WASF1, WDR1, WNT1, WNT5A, WT1, XDH, YBX1, YY1, ZBED1, ZBTB7A, ZDHHC21, ZDHHC7, ZFP57, ZMYND10, ZNF106

Column: mmc5.xlsx-Upstream_regulators_OC-Upstream_regulators_OC_vs_norm
Caption: was undertaken on differentially abundant proteins, contrasting either OA, OC or sepsis, versus healthy (**Supplementary File 5**)  Supplementary File 5 Pathway analysis results using IPA
Genes (408): ABCB4, ABCD1, ABCD2, ABL2, ACACA, ACOT8, ACOX1, ADAMTS12, ADORA2A, AHR, AK1, ALDH1A2, ALKBH5, APEX1, APLN, APOE, APP, ARFGEF2, ARFRP1, ARNT, ASB9, ASXL1, ASXL2, ATF4, ATM, ATP6V1B1, ATP7B, AXL, BCL6, BDKRB2, BIRC5, BMPER, BMX, BNIP3L, BRCA1, BRD2, BRD7, BSCL2, BSG, CALCA, CASP8, CCKBR, CCL5, CCND1, CCR1, CD177, CD36, CD38, CD44, CDC42BPB, CDH1, CDH4, CDK8, CEBPA, CEBPB, CEBPE, CHRNA7, CHUK, CIP2A, CLDN7, CLEC11A, CLEC1B, CLIP1, CMKLR1, CNOT7, CNTF, COL18A1, COL6A1, COLQ, COMMD1, COMMD5, COMMD9, COMP, CST5, CTNNB1, CTSE, CUL4B, CXCL12, CYP2E1, DAB2IP, DCX, DDR1, DNAJC24, DNASE2, DPAGT1, DPH1, DPH2, DPH5, DSC2, DYSF, E2F1, EBF1, ECT2, EFEMP2, EGF, EGFR, EGLN1, EHD4, EIF2AK3, EIF2AK4, EIF2B2, EIF3M, EIF4E, EIF4G2, ELAVL1, ENPP2, EPAS1, EPO, ERG, ERN1, ESR1, ESR2, ETS1, F2, FAAH, FAM3B, FAS, FASN, FAT1, FBLN2, FBN1, FGF19, FGF2, FGF7, FGF8, FGFR1, FH, FILIP1, FLI1, FMR1, FN1, FOLR1, FOS, FOSL1, FOXC2, FOXD2, FOXH1, FOXO1, FOXO3, FOXO4, FXN, GATA1, GBP1, GFAP, GFI1, GLIS2, GNA12, GPD1, GPR39, GSTK1, HFE, HGF, HIF1A, HLTF, HNF1A, HNF4A, HNRNPA1, HOXA10, HOXA3, HOXC8, HOXD10, HRAS, HRG, HSD11B1, HSF1, HSF2, HSP90B1, HTATIP2, HTRA1, ICMT, IDH1, IFNAR1, IFNB1, IFNG, IGF1R, IKBKB, IKBKG, IL10RA, IL12A, IL13, IL15, IL1A, IL1RN, IL2, IL3, IL32, IL4, IL5, IL6, INSIG2, INSR, IPMK, IRF2, ITGB4, JAK1, JAK2, JUN, JUNB, KDM1A, KEAP1, KIT, KITLG, KLF1, KRAS, KRT1, LAMA2, LARP1, LASP1, LCN2, LDLR, LEP, LEPR, LGALS1, LIMA1, LIPE, LMNA, LMNB1, LRP1, LRP6, LSM10, MAFB, MAP2K1, MAP2K2, MAP3K8, MAPK1, MAPK15, MAPK9, MAPKAPK2, MAPKAPK3, MAPT, MARK2, MBD2, MCAM, MDM4, MECP2, MED13, MEDAG, MIF, MKNK1, MLXIPL, MMP12, MPG, MSGN1, MTOR, MUC1, MYB, MYBL2, MYC, NAMPT, NCKAP1L, NEDD9, NEIL2, NEUROG1, NFE2L1, NFE2L2, NFYA, NHERF1, NOS2, NOS3, NOTCH1, NPAS2, NPC1, NPC2, NR1D1, NR1H4, NR1I2, NR3C1, NSD2, OCLN, OGA, OGG1, OLR1, OSMR, PARP2, PDE3B, PDPN, PEBP1, PECAM1, PFKFB3, PGR, PKD1, PKM, PLAUR, PLG, PLP1, PML, POLG, POLR3G, PPARA, PPARD, PPARG, PRF1, PRKAA1, PRKAA2, PRKCA, PRKCB, PRKCI, PRKCQ, PRKD1, PRL, PRMT5, PSEN1, PSEN2, PSMA1, PSMB5, PTBP1, PTGES, PTGS2, PTPN11, PTPN6, PTPN9, RAB1B, RAB27A, RAC2, RARA, RARRES2, RBM5, RCE1, RELA, RFX1, RGS10, RHO, RHOJ, RICTOR, RPA1, RPN2, RPSA, RRP1B, RTN4, S100A10, S100A14, S100A4, S100A8, S100A9, SCUBE3, SELENOS, SERPINA12, SERPINB3, SFRP1, SFTPD, SIM2, SIRT1, SLC13A1, SLC25A13, SMAD3, SMARCA4, SMARCD3, SNCA, SOD1, SP1, SPDEF, SPI1, SRA1, SREBF1, SREBF2, SRF, SRRM1, SSRP1, STAT1, STAT3, SUPT16H, SUZ12, SYVN1, TAF4, TBXT, TCL1A, TENM1, TFRC, TGFA, TGFB1, TGFBR2, THRAP3, THRB, THY1, TIMP1, TNF, TNFRSF12A, TNFSF10, TOR1A, TP53, TP63, TPM3, TRIM24, TRIM28, TSC1, TSC2, TWIST1, TYROBP, UCP1, UCP2, USP13, VCAN, VHL, WDR1, WT1, XBP1, YWHAG, YY1, ZBED1, ZBTB33, ZBTB7A, ZFPM1, ZNF106, ZNF143, ZNF148, ZNF433, ZNF76, ZXDC
